Paper: PMC4741878
Gene lists read by software from the paper's tables and supplementary files (Rummagene). Names were converted to human gene symbols, whatever the organism studied; row order is not kept.

Column: oncotarget-06-40036.nxml--Category
Caption: intensities of annotated genes of interest, extracted from the database, are presented in Table **3**  Transcriptomics data on the components of PDHC and selected monocarboxylate transporters in the cell lines used in this studymedian ± SEMPDHC catalytic and assembly componentsPDHBDLATDLDPDHXPDHC regulatory componentsPDK2PDK3PDP1PDP2Pyruvate and / or lactate carriersSLC16A7SLC16A8SLC16A3MPC1MPC2
Genes (13): DLAT, DLD, MPC1, MPC2, PDHB, PDHX, PDK2, PDK3, PDP1, PDP2, SLC16A3, SLC16A7, SLC16A8
